Paper: PMC9922146
Gene lists read by software from the paper's tables and supplementary files (Rummagene). Names were converted to human gene symbols, whatever the organism studied; row order is not kept.

Column: FSN3-11-1104.nxml--Sample; FSN3-11-1104-s001.doc-6-Sample; FSN3-11-1104-s001.doc-7-Sample; FSN3-11-1104-s001.doc-8-Samples
Caption: Cutting XHCP samples were gathered from **1**  Collecting information on samplesC1C2C3C4C5C6C7C8C9C10C11C12C13G1G2G3G4G5G6G7G8G9G10G11G12
Genes (16): C4A GPANK1 MSH5 BAG6 C7 SUPT20H CLIC1 C9 PRB3 WHR1 C3 C12orf57 C6orf47 C5 C6 C2
